Paper: PMC12307645
Source: Rummagene, which extracts columns of genes from supplementary tables. Genes are given as human symbols even where the study used another organism, and not in the table's order.

Column: 41598_2025_12196_MOESM1_ESM.docx-1-Primer_ID
Genes (7): CAV1, TGFB1, ZNF518B, CXCR4, CNN3, CAV2, MYB
